Paper: PMC12307906 (part 1 of 2)
Gene lists read by software from the paper's tables and supplementary files (Rummagene). Names were converted to human gene symbols, whatever the organism studied; row order is not kept.

Column: 41538_2025_530_MOESM2_ESM.xlsx-total_identified-Gene_name
Genes (1044): A2ML1, A4GALT, AAMDC, ABCA12, ABCD2, ABCF2, ABHD10, ACAA1, ACAA2, ACACB, ACAD8, ACAT1, ACBD5, ACO2, ACOT13, ACP1, ACSL1, ACTN1, ACTN4, ACTR1A, ACTR2, ACVR2B, ACY1, ACYP1, ACYP2, ADAM23, ADIPOQ, ADIPOR1, ADSL, ADSS1, AFG3L2, AGL, AHCY, AHNAK2, AHSA1, AHSG, AIMP1, AK1, AK2, AK3, AKR1A1, AKR1B1, AKR1E2, AKR7A2, ALB, ALDH1L2, ALDH2, ALDH4A1, ALDH5A1, ALDH6A1, ALDH7A1, ALDH9A1, ALDOC, ALPK3, ALYREF, AMPD1, ANK1, ANK3, ANKRD1, ANXA1, ANXA2, ANXA4, ANXA5, ANXA6, AP2M1, APOA1, APOBEC2, APOH, APOO, AQP3, ARCN1, ARF4, ARF6, ARFIP1, ARIH1, ARL1, ARL6IP5, ARPC1A, ARPC3, ASH1L, ASNS, ASPH, ATL2, ATP1A1, ATP1A2, ATP1B1, ATP1B4, ATP2A1, ATP2A2, ATP2A3, ATP2B4, ATP5F1C, ATP5F1D, ATP5IF1, ATP5MF, ATP5MG, ATP5MK, ATP5PB, ATP5PD, ATP5PF, ATP5PO, ATP6V1A, ATP6V1G1, ATP6V1H, ATR, AUH, BAG2, BAG3, BBS5, BCAP29, BCAT1, BDH2, BGN, BHMT2, BIN1, BKGD, BLMH, BLTP2, BLTP3B, BTF3L4, BZW2, C18orf63, CA2, CAB39, CACNA1S, CACNA2D1, CACNB1, CACNG1, CACYBP, CADPS, CALD1, CALR, CAMK2A, CAMK2D, CAMK2G, CAND2, CAP2, CAPN1, CAPN3, CAPRIN1, CAPZA2, CAPZB, CARHSP1, CARNS1, CASQ2, CAV1, CAV3, CAVIN1, CAVIN3, CAVIN4, CBR3, CCDC124, CCDC14, CCDC39, CCDC40, CCDC47, CCDC88A, CCDC88B, CCT2, CCT3, CCT5, CCT7, CCT8, CD99, CDC42, CDH13, CDHR3, CDV3, CEP295, CEP70, CFAP184, CFAP206, CFD, CFL2, CHCHD3, CHMP1B, CHMP2A, CHMP3, CHMP4B, CHST6, CISD1, CKB, CKMT2, CLCN6, CLIC5, CLIP1, CLTCL1, CMYA5, CNN1, CNN3, CNPY2, COL15A1, COL18A1, COL1A1, COL1A2, COL28A1, COL3A1, COL4A1, COL4A2, COL5A1, COL6A1, COL6A2, COL6A3, COMT, COMTD1, COPS3, COPS7A, COPS8, COPS9, COQ10A, COQ8A, COQ9, CORO6, COX5A, COX6A1, COX6C, COX7B, COXFA4, CRAT, CRIP2, CRNN, CRYAB, CS, CSE1L, CSNK2A1, CSPP1, CSTB, CTH, CTSB, CTSD, CUL1, CUL3, CUL5, CYB5A, CYB5B, CYCS, CYRIB, CZIB, DBT, DCN, DCPH1, DCTN1, DCTN2, DCUN1D2, DCX, DDB1, DDOST, DDX1, DDX17, DDX39B, DDX6, DECR1, DENR, DEPTOR, DES, DHRS7B, DHRS7C, DIDO1, DLAT, DLD, DMD, DNAJA2, DNAJA4, DNAJB4, DNAJC2, DST, DSTN, DTNA, DUSP12, DUSP29, DUSP3, DYNC1H1, DYNLL2, DYSF, ECH1, ECHDC3, ECHS1, ECI1, ECI2, ECPAS, EDF1, EEA1, EEF1A2, EEF1D, EEF2, EEF2K, EHBP1L1, EIF1, EIF1B, EIF2A, EIF2S1, EIF2S3, EIF3A, EIF3B, EIF3F, EIF3G, EIF3H, EIF3I, EIF3J, EIF3K, EIF3L, EIF3M, EIF4A2, EIF4E, EIF4G1, EIF5, EIF5A, EIF5A2, EIF6, ELOB, ELOC, EMC2, EMILIN1, EML1, ENO1, ENO2, EPDR1, EPM2A, ERCC6L2, ERP29, ESD, ETF1, ETNPPL, F5, FABP5, FAHD1, FAM167A, FAM193A, FAM81A, FARSA, FARSB, FBN1, FBP2, FBXO40, FDPS, FGA, FGB, FGG, FH, FHL1, FMOD, FN1, FNTA, FRY, FSD2, FTH1, FUNDC2, GAMT, GANC, GATB, GATM, GBE1, GCAT, GCSH, GDI1, GIT1, GLIPR2, GLO1, GLOD4, GLRX, GLRX3, GLRX5, GLUD2, GOLGA4, GOT1, GOT2, GPD1, GPD2, GPHN, GPX1, GPX3, GPX4, GRB2, GRHPR, GRPEL1, GSC2, GSK3A, GSN, GSPT2, GSTK1, GSTM2, GSTZ1, GYS2, H1-0, HACD1, HADH, HADHA, HADHB, HAGH, HAUS3, HBS1L, HDGF, HDHD2, HDLBP, HHATL, HIBADH, HIBCH, HIF1AN, HINT1, HIVEP1, HK2, HMGB1, HMGB3, HNRNPA2B1, HNRNPA3, HNRNPAB, HNRNPDL, HNRNPR, HNRNPU, HOMER3, HOOK3, HP1BP3, HPRT1, HRG, HS3ST5, HSD17B10, HSDL2, HSP90AA1, HSP90B1, HSPA4, HSPA5, HSPA8, HSPA9, HSPB1, HSPB2, HSPB8, HSPD1, HSPE1, IAH1, IARS1, IDE, IDH1, IGBP1, IGFN1, IGLL1, IMMT, IMPA1, IMPDH2, INPP1, IPO5, ISOC1, ITSN1, IVD, JMJD6, JPH1, JUN, KALRN, KATNAL2, KCNT2, KEL, KGD4, KIAA1549, KIF14, KIF27, KIF5B, KLHL11, KLHL31, KLHL40, KMT2A, KMT2D, KPNB1, KSR1, KTN1, KYAT1, LAMA2, LAMA4, LAMB1, LAMB2, LAMC1, LAMTOR1, LARS1, LCP1, LDB3, LDHA, LDHB, LEMD2, LETM1, LHPP, LIMD2, LIMS1, LMAN2, LMNA, LMNB2, LMOD3, LNPK, LONP1, LRPPRC, LRRC20, LRRFIP1, LUM, LYPLA1, LYPLA2, LZIC, MACF1, MANF, MAP1LC3A, MAP2K6, MAP3K20, MAP3K21, MAP4, MAP7, MAPK14, MAPK3, MAPKAPK2, MAPRE1, MAPT, MARCKS, MAT2B, MB, MBNL1, MCCC2, MCM10, MCTS1, MCU, MDH1, MDH2, ME1, MEMO1, METAP2, MFAP5, MFN2, MICOS13, MIF, MIMS1, MINDY3, MLF1, MMGT1, MND1, MOSPD1, MPC2, MPI, MPRIP, MPST, MPZ, MRI1, MRPL12, MRPS7, MSN, MSS51, MTAP, MTARC1, MTDH, MTHFD1L, MTPN, MTRES1, MTX2, MVP, MYBPC1, MYBPC2, MYH10, MYH11, MYH15, MYH7, MYH9, MYL1, MYL3, MYL4, MYL6, MYL9, MYLK2, MYO18B, MYOCD, MYOM1, MYOM2, MYOT, MYOZ1, MYOZ2, MYPN, NAA16, NACA, NANS, NAP1L1, NAPA, NAPG, NAXE, NCEH1, NCLN, NDRG1, NDUFA1, NDUFA12, NDUFA13, NDUFA2, NDUFA5, NDUFA6, NDUFA8, NDUFA9, NDUFAB1, NDUFAF2, NDUFB1, NDUFB10, NDUFB11, NDUFB4, NDUFB6, NDUFB8, NDUFB9, NDUFC2, NDUFS1, NDUFS2, NDUFS3, NDUFS5, NDUFS6, NDUFS7, NDUFS8, NDUFV1, NDUFV2, NEDD8, NEXN, NID1, NID2, NME2, NMT1, NNT, NPEPL1, NPEPPS, NPLOC4, NPM1, NRAP, NSFL1C, NT5C1A, NT5C3A, NUCLEOLIN, NUDC, NUDT16L1, OARD1, OAT, OBSCN, OGDH, OGN, OLA1, OPA1, OPTN, OSBP2, OTUB1, OXCT1, P4HB, PA2G4, PABPC4, PACSIN3, PAFAH1B1, PALLD, PALM2AKAP2, PBXIP1, PCBP2, PCCA, PCCB, PCDH18, PCM1, PCMT1, PCYOX1, PCYOX1L, PDAP1, PDCD5, PDCD6, PDCD6IP, PDCL3, PDE9A, PDGFRA, PDHA2, PDHB, PDIA3, PDIA6, PDLIM3, PEBP1, PFDN1, PFDN4, PFDN5, PFKFB1, PFN2, PGAM1, PGK2, PGM1, PGM2L1, PGM5, PGP, PHB2, PHF20L1, PHGDH, PHKA1, PHKB, PICK1, PIN1, PIN4, PIP4K2A, PITPNA, PITPNM1, PLCB1, PLG, PLIN4, PLPBP, POLR2H, POSTN, PPA1, PPA2, PPCS, PPIA, PPIB, PPID, PPM1E, PPP1CA, PPP1CB, PPP1R1A, PPP1R2, PPP1R26, PPP1R3A, PPP1R7, PPP2R5A, PPP3CA, PPP4R2, PRDX1, PRDX3, PRDX4, PRDX6, PRELP, PRKAA2, PRKACB, PRKAG3, PRKAR2A, PRKCQ, PRPS1L1, PRR33, PRUNE1, PSMA1, PSMA2, PSMA3, PSMA4, PSMA6, PSMA7, PSMB1, PSMB2, PSMB3, PSMB5, PSMC1, PSMC2, PSMC5, PSMD1, PSMD10, PSMD11, PSMD13, PSMD6, PSME1, PSME4, PSMF1, PSPH, PTGES2, PTGES3, PTGES3L, PTMS, PTPDC1, PUDP, PURA, PUS1, PXK, PXN, RAB10, RAB15, RAB1B, RAB21, RAB2A, RAB38, RAB5B, RAB7A, RAB8B, RAD23A, RAD23B, RALA, RALB, RAN, RASEF, RASSF1, RBBP4, RBM3, RBM43, RBM8A, RBMS3, RBX1, RCC1, RCN1, RDH14, RDX, REEP5, RIMS1, RNF123, RNF17, RNF213, RNF6, ROCK2, RPL10, RPL10A, RPL12, RPL13, RPL14, RPL15, RPL18A, RPL19, RPL21, RPL22, RPL23, RPL23A, RPL24, RPL27, RPL27A, RPL30, RPL31, RPL32, RPL34, RPL35, RPL35A, RPL36, RPL36A, RPL37A, RPL38, RPL3L, RPL5, RPL6, RPL7, RPL7A, RPL8, RPL9, RPLP0, RPLP1, RPLP2, RPS10, RPS12, RPS13, RPS14, RPS15, RPS15A, RPS16, RPS17, RPS2, RPS20, RPS21, RPS23, RPS24, RPS27, RPS27L, RPS28, RPS3A, RPS6, RPS7, RPS8, RPSA, RSL1D1, RSU1, RTCA, RTCB, RTN3, RTN4, RWDD1, RYR2, S100A1, S100A11, S100A6, SAMM50, SBDS, SBNO2, SCRIB, SCRN3, SDHA, SDHB, SDHC, SEC13, SEC22B, SEC23A, SEC61A2, SEC61B, SENP8, SEPTIN2, SERPINF1, SERPINH1, SETD3, SFPQ, SGCA, SGCB, SGCD, SGCG, SGCZ, SH3BGR, SH3BGRL3, SIRT5, SKP1, SLC25A12, SLC25A29, SLC25A4, SLC37A4, SLK, SLU7, SMC1A, SMC1B, SMC4, SMPX, SMTNL2, SMYD1, SNRPD1, SNRPD2, SNTA1, SNX29, SNX3, SOD1, SOD2, SOX5, SPEG, SPINK5, SPTAN1, SPTB, SPTBN1, SPTBN5, SRL, SRP14, SRP19, SRSF1, SRSF2, SRSF3, SSBP1, SSR3, STBD1, STIP1, STOM, STOML2, STRAP, STXBP1, SUCLA2, SUCLG1, SUCLG2, SUOX, SUPT6H, SURF4, SYNE3, SYNM, SYNPO, SYNPO2, SYNPO2L, SYPL2, TAF2, TAGLN, TAGLN2, TAOK3, TBC1D9B, TBCA, TCAP, TCP1, TF, TGM2, THNSL2, THOC2, THOP1, THUMPD3, THYN1, TIGAR, TIMM13, TIMM8A, TIPE3, TLN1, TLN2, TMCO1, TMEM109, TMEM182, TMEM38A, TMEM43, TMSB4X, TNNC1, TNNC2, TNNI1, TNNI2, TNNT3, TNPO1, TOM1, TOMM34, TOMM70, TPI1, TPM1, TPM2, TPM3, TPP2, TPT1, TRAF3, TRAPPC12, TRDN, TRIM33, TRIM54, TRIM55, TRIM63, TSLIG3A, TST, TTN, TTR, TUBA1A, TUBB2A, TUBB2B, TUBB3, TUBB4B, TUBB6, TUFM, TWF2, TXLNB, TXN, TXNDC12, TXNDC17, TXNL1, UBA52, UBAC1, UBAP2L, UBE2G1, UBE2M, UBE2V1, UBE2V2, UBOX5, ULK1, UNC45B, UQCR10, UQCRB, UQCRC1, UQCRC2, UQCRFS1, UQCRHL, UQCRQ, USF3, USHBP1, USP14, USP24, USP43, USP5, VAPA, VCL, VCP, VDAC1, VDAC2, VDAC3, VIM, VPS26A, VTN, VWA8, WDR1, XPNPEP1, YBX1, YBX3, YWHAB, YWHAE, YWHAG, YWHAZ, ZC3H15, ZFR2, ZNF518A, ZNF592

Column: 41538_2025_530_MOESM3_ESM.xlsx-total_identified_stringent-Gene_name
Genes (662): A4GALT, AAMDC, ABCF2, ACAT1, ACO2, ACP1, ACSL1, ACTN1, ACTR1A, ACTR2, ACY1, ACYP1, ACYP2, ADIPOQ, ADSL, ADSS1, AGL, AHCY, AHNAK2, AHSA1, AHSG, AIMP1, AK1, AK2, AKR1A1, AKR1B1, AKR1E2, AKR7A2, ALDH1L2, ALDH2, ALDH4A1, ALDH6A1, ALDH7A1, ALDH9A1, ALDOC, ALPK3, AMPD1, ANK1, ANK3, ANXA1, ANXA2, ANXA4, ANXA5, ANXA6, APOA1, APOBEC2, APOH, AQP3, ARF4, ARIH1, ARL1, ARL6IP5, ASPH, ATL2, ATP1A1, ATP1A2, ATP1B4, ATP2A1, ATP2A2, ATP5F1C, ATP5F1D, ATP5IF1, ATP5MF, ATP5MG, ATP5PB, ATP5PD, ATP5PF, ATP5PO, BAG2, BAG3, BBS5, BCAP29, BCAT1, BHMT2, BIN1, BKGD, BLMH, BTF3L4, BZW2, CA2, CAB39, CACNA1S, CACNA2D1, CACNB1, CADPS, CALD1, CALR, CAMK2D, CAMK2G, CAND2, CAP2, CAPN1, CAPN3, CAPRIN1, CAPZA2, CAPZB, CARNS1, CASQ2, CAV1, CAV3, CAVIN1, CAVIN4, CBR3, CCDC47, CCT2, CCT3, CCT5, CCT7, CCT8, CDC42, CDH13, CFD, CFL2, CHCHD3, CHMP4B, CHST6, CISD1, CKB, CKMT2, CLIC5, CLTCL1, CMYA5, COL18A1, COL1A1, COL1A2, COL28A1, COL3A1, COL4A1, COL4A2, COL6A1, COL6A2, COL6A3, COMTD1, COPS3, COPS7A, COQ10A, COQ8A, COQ9, CORO6, COX5A, COX6C, COXFA4, CRAT, CRNN, CRYAB, CS, CSNK2A1, CSPP1, CTH, CTSD, CUL5, CYB5A, CYB5B, CYCS, DBT, DCN, DCPH1, DCTN2, DDB1, DDX1, DDX17, DDX39B, DECR1, DEPTOR, DES, DHRS7B, DHRS7C, DLAT, DMD, DNAJA2, DNAJB4, DSTN, DUSP3, DYNC1H1, DYNLL2, DYSF, ECHS1, ECI1, ECPAS, EDF1, EEF1A2, EEF1D, EEF2, EEF2K, EIF1, EIF2S1, EIF2S3, EIF3A, EIF3B, EIF3G, EIF3I, EIF3J, EIF4A2, EIF4E, EIF4G1, EIF5, EIF5A, EIF5A2, ELOB, ELOC, ENO1, ENO2, EPM2A, ERCC6L2, ERP29, ESD, ETF1, FABP5, FARSA, FARSB, FBN1, FBP2, FDPS, FGA, FGB, FGG, FH, FHL1, FN1, FSD2, FUNDC2, GAMT, GANC, GATM, GBE1, GDI1, GLIPR2, GLO1, GLOD4, GLRX3, GLUD2, GOT1, GOT2, GPD1, GPD2, GPX3, GPX4, GRHPR, GSN, GSPT2, GSTM2, GYS2, H1-0, HACD1, HADH, HADHA, HADHB, HAGH, HBS1L, HDGF, HDHD2, HDLBP, HIBADH, HIBCH, HINT1, HMGB1, HNRNPA2B1, HNRNPA3, HNRNPAB, HNRNPDL, HNRNPR, HNRNPU, HOMER3, HOOK3, HP1BP3, HSD17B10, HSDL2, HSP90AA1, HSP90B1, HSPA4, HSPA5, HSPA8, HSPA9, HSPB2, HSPB8, HSPD1, HSPE1, IAH1, IARS1, IDE, IDH1, IGFN1, IGLL1, IMMT, IMPDH2, IPO5, ISOC1, JPH1, KGD4, KIF5B, KLHL31, KLHL40, KPNB1, KTN1, LAMA2, LAMA4, LAMB1, LAMC1, LDB3, LDHA, LDHB, LETM1, LMNA, LMNB2, LMOD3, LRPPRC, LRRC20, LUM, LYPLA1, LYPLA2, LZIC, MANF, MAP1LC3A, MAP2K6, MAP4, MAPK3, MAPRE1, MARCKS, MAT2B, MB, MCTS1, MCU, MDH1, MDH2, ME1, MEMO1, METAP2, MIF, MIMS1, MOSPD1, MPI, MPST, MRI1, MSN, MTARC1, MTPN, MYBPC1, MYBPC2, MYH10, MYH11, MYH15, MYH9, MYL1, MYL3, MYL6, MYL9, MYLK2, MYOM1, MYOM2, MYOT, MYOZ1, MYOZ2, MYPN, NACA, NANS, NAPA, NAXE, NCLN, NDUFA12, NDUFA13, NDUFA2, NDUFA5, NDUFA6, NDUFA8, NDUFA9, NDUFB1, NDUFB10, NDUFB11, NDUFB4, NDUFB6, NDUFB8, NDUFB9, NDUFC2, NDUFS1, NDUFS2, NDUFS3, NDUFS5, NDUFS6, NDUFS7, NDUFS8, NDUFV1, NDUFV2, NEDD8, NEXN, NID1, NID2, NME2, NNT, NPEPL1, NPEPPS, NPLOC4, NPM1, NSFL1C, NT5C1A, NUCLEOLIN, NUDT16L1, OARD1, OBSCN, OGDH, OGN, OLA1, OXCT1, P4HB, PA2G4, PABPC4, PACSIN3, PBXIP1, PCBP2, PCMT1, PDAP1, PDCD5, PDCD6, PDCD6IP, PDHA2, PDHB, PDIA3, PDIA6, PDLIM3, PEBP1, PFDN1, PFDN5, PFKFB1, PFN2, PGAM1, PGK2, PGM1, PGM2L1, PGP, PHB2, PHKA1, PHKB, PIN1, PIN4, PITPNA, PLIN4, PLPBP, POSTN, PPA1, PPIA, PPID, PPP1CA, PPP1CB, PPP1R3A, PPP1R7, PPP3CA, PRDX1, PRDX3, PRDX4, PRDX6, PRELP, PRKAA2, PRKAR2A, PRKCQ, PRPS1L1, PRR33, PSMA1, PSMA2, PSMA3, PSMA4, PSMA6, PSMA7, PSMB1, PSMB2, PSMB5, PSMC1, PSMC2, PSMC5, PSMD1, PSMD11, PSMD13, PSMD6, PSME1, PSME4, PSPH, PTGES2, PTGES3, PTPDC1, RAB10, RAB1B, RAB2A, RAB5B, RAB7A, RAB8B, RALB, RAN, RASEF, RASSF1, RDH14, RDX, REEP5, RNF123, RNF213, RPL10, RPL10A, RPL12, RPL13, RPL14, RPL15, RPL18A, RPL19, RPL21, RPL22, RPL23, RPL23A, RPL24, RPL27, RPL27A, RPL30, RPL31, RPL32, RPL34, RPL35, RPL35A, RPL36, RPL36A, RPL38, RPL3L, RPL5, RPL6, RPL7, RPL7A, RPL8, RPL9, RPLP0, RPLP1, RPLP2, RPS10, RPS12, RPS13, RPS14, RPS15, RPS15A, RPS16, RPS17, RPS2, RPS20, RPS21, RPS23, RPS24, RPS27L, RPS28, RPS3A, RPS6, RPS7, RPS8, RPSA, RTCA, RTCB, RTN3, RWDD1, S100A1, S100A11, SAMM50, SBDS, SCRN3, SDHA, SDHB, SDHC, SEC22B, SEC61B, SERPINH1, SFPQ, SGCA, SGCD, SH3BGR, SH3BGRL3, SKP1, SLC25A12, SLC25A4, SLC37A4, SMC1B, SMTNL2, SMYD1, SNTA1, SNX3, SOD1, SOD2, SPEG, SPINK5, SPTAN1, SPTB, SRL, SRSF1, SRSF3, STBD1, STIP1, STRAP, SUCLA2, SUCLG1, SUOX, SYNM, SYNPO, SYNPO2, SYNPO2L, SYPL2, TAGLN, TAGLN2, TBCA, TCAP, TCP1, TF, TGM2, THOP1, THYN1, TIGAR, TIMM8A, TLN1, TLN2, TMEM109, TMEM38A, TNNC1, TNNC2, TNNI1, TNNI2, TNNT3, TOMM34, TOMM70, TPI1, TPM1, TPM3, TPP2, TPT1, TRDN, TRIM54, TST, TTN, TTR, TUBB2B, TUBB3, TUBB4B, TUFM, TWF2, TXLNB, TXN, TXNDC17, TXNL1, UBE2G1, UBE2M, UBE2V2, UNC45B, UQCR10, UQCRB, UQCRC1, UQCRC2, UQCRFS1, UQCRHL, UQCRQ, USP14, USP5, VCL, VDAC1, VDAC2, VDAC3, VIM, WDR1, XPNPEP1, YBX1, YBX3, YWHAB, YWHAE, YWHAG, YWHAZ

Column: 41538_2025_530_MOESM5_ESM.xlsx-SigDifferent_JA787vsS757N-NE-Gene_name
Genes (662): A4GALT, AAMDC, AARS1, ABCF2, ACAT1, ACO2, ACP1, ACSL1, ACTA1, ACTC1, ACTN1, ACTN2, ACTR1A, ACTR2, ACY1, ACYP1, ACYP2, ADIPOQ, ADSL, ADSS1, AGL, AHCY, AHNAK2, AHSA1, AHSG, AK1, AK2, AKR1A1, AKR1B1, AKR1E2, AKR7A2, ALDH1L2, ALDH2, ALDH4A1, ALDH6A1, ALDH7A1, ALDH9A1, ALDOA, ALDOC, ALPK3, AMPD1, ANK1, ANK3, ANXA1, ANXA2, ANXA4, ANXA5, ANXA6, APOA1, APOBEC2, APOH, AQP3, ARF4, ARIH1, ARL6IP5, ASPH, ATIC, ATL2, ATP1A1, ATP1A2, ATP2A1, ATP2A2, ATP5F1C, ATP5F1D, ATP5IF1, ATP5MF, ATP5MG, ATP5PB, ATP5PD, ATP5PF, ATP5PO, BAG2, BAG3, BBS5, BCAP29, BCAT1, BHMT2, BKGD, BLMH, BTF3L4, BZW2, CA2, CAB39, CACNA1S, CACNA2D1, CACNB1, CADPS, CALD1, CALR, CAMK2D, CAMK2G, CAND2, CANX, CAP2, CAPN1, CAPN3, CAPRIN1, CAPZA2, CAPZB, CARNS1, CASQ2, CAV1, CAV3, CAVIN1, CAVIN4, CBR3, CCDC47, CCT2, CCT3, CCT5, CCT7, CCT8, CDC42, CDH13, CFL2, CHCHD3, CHMP4B, CHST6, CISD1, CKB, CKM, CKMT2, CLIC5, CMYA5, COL18A1, COL1A1, COL1A2, COL28A1, COL3A1, COL4A1, COL4A2, COL6A1, COL6A2, COL6A3, COPS3, COPS7A, COQ10A, COQ8A, COQ9, CORO6, COX5A, COX6C, COXFA4, CRAT, CRNN, CRYAB, CS, CSNK2A1, CSPP1, CTSD, CUL5, CYB5A, CYB5B, CYCS, DBT, DCN, DCPH1, DCTN2, DCTN3, DDB1, DDX1, DDX17, DDX39B, DECR1, DEPTOR, DES, DHRS7B, DHRS7C, DLAT, DMD, DNAJA2, DNAJB4, DNAJC7, DSTN, DUSP3, DYNC1H1, DYNLL2, DYSF, ECHS1, ECI1, ECPAS, EDF1, EEF1A1, EEF1A2, EEF1D, EEF2, EEF2K, EIF1, EIF2S1, EIF2S3, EIF3A, EIF3B, EIF3G, EIF3I, EIF3J, EIF4A2, EIF4E, EIF4G1, EIF5, EIF5A, EIF5A2, ELOB, ELOC, ENO1, ENO3, EPM2A, ERCC6L2, ERP29, ESD, ETF1, FABP5, FARSA, FARSB, FBN1, FBP2, FDPS, FGA, FGB, FGG, FH, FHL1, FLNA, FSD2, FUNDC2, GAMT, GANC, GAPDH, GATM, GBE1, GDI1, GLO1, GLOD4, GLRX3, GLUD2, GOT1, GOT2, GPD1, GPD2, GPX3, GPX4, GRHPR, GSN, GSPT2, GSTM2, GYS2, H1-0, HACD1, HADH, HADHA, HADHB, HAGH, HBS1L, HDGF, HDHD2, HDLBP, HIBADH, HIBCH, HINT1, HMGB1, HNRNPA2B1, HNRNPA3, HNRNPAB, HNRNPDL, HNRNPR, HOMER3, HOOK3, HP1BP3, HSD17B10, HSDL2, HSP90AA1, HSP90B1, HSPA4, HSPA5, HSPA8, HSPA9, HSPB2, HSPB8, HSPD1, HSPE1, IAH1, IARS1, IDH1, IGFN1, IGLL1, IMMT, IPO5, ISOC1, JPH1, KGD4, KIF5B, KLHL31, KLHL40, KPNB1, KTN1, LAMA2, LAMA4, LAMB1, LAMC1, LDB3, LDHA, LDHB, LETM1, LMNA, LMNB2, LMOD3, LRPPRC, LRRC20, LUM, LYPLA1, LYPLA2, LZIC, MANF, MAP1LC3A, MAP2K6, MAP4, MAPK3, MAPRE1, MARCKS, MAT2B, MB, MCTS1, MCU, MDH1, MDH2, ME1, MEMO1, METAP2, MIF, MIMS1, MOSPD1, MPI, MPST, MRI1, MSN, MTPN, MYBPC1, MYBPC2, MYH11, MYH15, MYH9, MYL1, MYL3, MYL6, MYL9, MYLK2, MYOM1, MYOM2, MYOT, MYOZ1, MYPN, NACA, NANS, NAPA, NAXE, NCLN, NDUFA12, NDUFA13, NDUFA2, NDUFA5, NDUFA6, NDUFA8, NDUFA9, NDUFB1, NDUFB10, NDUFB11, NDUFB4, NDUFB6, NDUFB8, NDUFB9, NDUFC2, NDUFS1, NDUFS2, NDUFS3, NDUFS5, NDUFS6, NDUFS7, NDUFS8, NDUFV1, NDUFV2, NEB, NEDD8, NEXN, NID1, NID2, NME2, NNT, NPEPL1, NPEPPS, NPLOC4, NPM1, NSFL1C, NT5C1A, NUCLEOLIN, NUDT16L1, OARD1, OBSCN, OGDH, OGN, OLA1, OXCT1, P4HB, PA2G4, PABPC4, PACSIN3, PBXIP1, PCBP2, PCMT1, PDAP1, PDCD5, PDCD6, PDCD6IP, PDHA2, PDHB, PDIA3, PDIA6, PDLIM3, PEBP1, PFDN1, PFDN5, PFKFB1, PFN2, PGAM1, PGK2, PGM1, PGM2L1, PGP, PHB2, PHKA1, PHKB, PIN1, PIN4, PITPNA, PLIN4, PLPBP, POSTN, PPA1, PPIA, PPID, PPP1CA, PPP1CB, PPP1R3A, PPP1R7, PPP3CA, PRDX1, PRDX3, PRDX4, PRDX6, PRELP, PRKAA2, PRKAR2A, PRKCQ, PRPS1L1, PRR33, PSMA1, PSMA2, PSMA3, PSMA6, PSMA7, PSMB1, PSMB2, PSMB5, PSMC1, PSMC2, PSMC5, PSMD1, PSMD11, PSMD13, PSMD6, PSME1, PSME4, PSPH, PTGES2, PTGES3, PTPDC1, RAB10, RAB1B, RAB2A, RAB5B, RAB7A, RAB8B, RALB, RAN, RASEF, RASSF1, RDH14, RDX, REEP5, RNF123, RNF213, RPL10, RPL10A, RPL12, RPL13, RPL14, RPL15, RPL18A, RPL19, RPL21, RPL22, RPL23, RPL23A, RPL24, RPL27, RPL27A, RPL30, RPL31, RPL32, RPL34, RPL35, RPL35A, RPL36, RPL38, RPL3L, RPL5, RPL6, RPL7, RPL7A, RPL8, RPL9, RPLP0, RPLP1, RPLP2, RPS10, RPS12, RPS13, RPS14, RPS15, RPS15A, RPS16, RPS17, RPS2, RPS20, RPS21, RPS23, RPS24, RPS27L, RPS28, RPS3A, RPS6, RPS7, RPS8, RPSA, RTCA, RTCB, RTN3, RWDD1, S100A1, S100A11, SAMM50, SBDS, SCRN3, SDHA, SDHB, SDHC, SEC22B, SEC61B, SERPINH1, SFPQ, SGCA, SGCD, SH3BGR, SH3BGRL3, SH3KBP1, SKP1, SLC25A12, SLC25A4, SLC37A4, SMC1B, SMTNL2, SMYD1, SNTA1, SNX3, SOD1, SOD2, SPEG, SPINK5, SPTAN1, SPTB, SRL, SRSF1, SRSF3, STBD1, STIP1, STRAP, SUCLA2, SUCLG1, SUOX, SYNM, SYNPO, SYNPO2, SYNPO2L, SYPL2, TAGLN, TAGLN2, TBCA, TCAP, TCP1, TF, TGM2, THOP1, THYN1, TIGAR, TIMM8A, TLN1, TLN2, TMED10, TMEM109, TMEM38A, TMSB4X, TNNC1, TNNC2, TNNI1, TNNI2, TNNT3, TOMM34, TOMM70, TPI1, TPM1, TPM3, TPP2, TPT1, TRDN, TRIM54, TST, TTN, TTR, TUBB2B, TUBB3, TUBB4B, TUFM, TWF2, TXLNB, TXN, TXNDC17, TXNL1, UBE2G1, UBE2H, UBE2M, UBE2V2, UNC45B, UQCR10, UQCRB, UQCRC1, UQCRC2, UQCRFS1, UQCRHL, UQCRQ, USP14, USP5, VCL, VDAC1, VDAC2, VDAC3, VIM, WDR1, XPNPEP1, YBX1, YBX3, YWHAB, YWHAE, YWHAG, YWHAZ

Column: 41538_2025_530_MOESM5_ESM.xlsx-Non_imputed_JA787vsS757N-NE-Gene_name
Genes (651): A4GALT, AAMDC, ABCF2, ACAT1, ACO2, ACP1, ACSL1, ACTA1, ACTN1, ACTN2, ACTR1A, ACTR2, ACY1, ACYP1, ACYP2, ADIPOQ, ADSL, ADSS1, AGL, AHCY, AHNAK2, AHSA1, AHSG, AK1, AK2, AKR1A1, AKR1B1, AKR1E2, AKR7A2, ALDH1L2, ALDH2, ALDH4A1, ALDH6A1, ALDH7A1, ALDH9A1, ALDOA, ALDOC, ALPK3, AMPD1, ANK1, ANK3, ANXA1, ANXA2, ANXA4, ANXA5, ANXA6, APOA1, APOBEC2, APOH, AQP3, ARF4, ARIH1, ARL6IP5, ASPH, ATL2, ATP1A1, ATP1A2, ATP2A1, ATP2A2, ATP5F1C, ATP5F1D, ATP5IF1, ATP5MF, ATP5MG, ATP5PB, ATP5PD, ATP5PF, ATP5PO, BAG2, BAG3, BBS5, BCAP29, BCAT1, BHMT2, BKGD, BLMH, BTF3L4, BZW2, CA2, CAB39, CACNA1S, CACNA2D1, CACNB1, CADPS, CALD1, CALR, CAMK2D, CAMK2G, CAND2, CAP2, CAPN1, CAPN3, CAPRIN1, CAPZA2, CAPZB, CARNS1, CASQ2, CAV1, CAV3, CAVIN1, CAVIN4, CBR3, CCDC47, CCT2, CCT3, CCT5, CCT7, CCT8, CDC42, CDH13, CFL2, CHCHD3, CHMP4B, CHST6, CISD1, CKB, CKM, CKMT2, CLIC5, CMYA5, COL18A1, COL1A1, COL1A2, COL28A1, COL3A1, COL4A1, COL4A2, COL6A1, COL6A2, COL6A3, COPS3, COPS7A, COQ10A, COQ8A, COQ9, CORO6, COX5A, COX6C, COXFA4, CRAT, CRNN, CRYAB, CS, CSNK2A1, CSPP1, CTSD, CUL5, CYB5A, CYB5B, CYCS, DBT, DCN, DCPH1, DCTN2, DDB1, DDX1, DDX17, DDX39B, DECR1, DEPTOR, DES, DHRS7B, DHRS7C, DLAT, DMD, DNAJA2, DNAJB4, DSTN, DUSP3, DYNC1H1, DYNLL2, DYSF, ECHS1, ECI1, ECPAS, EDF1, EEF1A2, EEF1D, EEF2, EEF2K, EIF1, EIF2S1, EIF2S3, EIF3A, EIF3B, EIF3G, EIF3I, EIF3J, EIF4A2, EIF4E, EIF4G1, EIF5, EIF5A, EIF5A2, ELOB, ELOC, ENO1, ENO3, EPM2A, ERCC6L2, ERP29, ESD, ETF1, FABP5, FARSA, FARSB, FBN1, FBP2, FDPS, FGA, FGB, FGG, FH, FHL1, FSD2, FUNDC2, GAMT, GANC, GAPDH, GATM, GBE1, GDI1, GLO1, GLOD4, GLRX3, GLUD2, GOT1, GOT2, GPD1, GPD2, GPX3, GPX4, GRHPR, GSN, GSPT2, GSTM2, GYS2, H1-0, HACD1, HADH, HADHA, HADHB, HAGH, HBS1L, HDGF, HDHD2, HDLBP, HIBADH, HIBCH, HINT1, HMGB1, HNRNPA2B1, HNRNPA3, HNRNPAB, HNRNPDL, HNRNPR, HOMER3, HOOK3, HP1BP3, HSD17B10, HSDL2, HSP90AA1, HSP90B1, HSPA4, HSPA5, HSPA8, HSPA9, HSPB2, HSPB8, HSPD1, HSPE1, IAH1, IARS1, IDH1, IGFN1, IGLL1, IMMT, IPO5, ISOC1, JPH1, KGD4, KIF5B, KLHL31, KLHL40, KPNB1, KTN1, LAMA2, LAMA4, LAMB1, LAMC1, LDB3, LDHA, LDHB, LETM1, LMNA, LMNB2, LMOD3, LRPPRC, LRRC20, LUM, LYPLA1, LYPLA2, LZIC, MANF, MAP1LC3A, MAP2K6, MAP4, MAPK3, MAPRE1, MARCKS, MAT2B, MB, MCTS1, MCU, MDH1, MDH2, ME1, MEMO1, METAP2, MIF, MIMS1, MOSPD1, MPI, MPST, MRI1, MSN, MTARC1, MTPN, MYBPC1, MYBPC2, MYH11, MYH15, MYH9, MYL1, MYL3, MYL6, MYL9, MYLK2, MYOM1, MYOM2, MYOT, MYOZ1, MYPN, NACA, NANS, NAPA, NAXE, NCLN, NDUFA12, NDUFA13, NDUFA2, NDUFA5, NDUFA6, NDUFA8, NDUFA9, NDUFB1, NDUFB10, NDUFB11, NDUFB4, NDUFB6, NDUFB8, NDUFB9, NDUFC2, NDUFS1, NDUFS2, NDUFS3, NDUFS5, NDUFS6, NDUFS7, NDUFS8, NDUFV1, NDUFV2, NEB, NEDD8, NEXN, NID1, NID2, NME2, NNT, NPEPL1, NPEPPS, NPLOC4, NPM1, NSFL1C, NT5C1A, NUCLEOLIN, NUDT16L1, OARD1, OBSCN, OGDH, OGN, OLA1, OXCT1, P4HB, PA2G4, PABPC4, PACSIN3, PBXIP1, PCBP2, PCMT1, PDAP1, PDCD5, PDCD6, PDCD6IP, PDHA2, PDHB, PDIA3, PDIA6, PDLIM3, PEBP1, PFDN1, PFDN5, PFKFB1, PFN2, PGAM1, PGK2, PGM1, PGM2L1, PGP, PHB2, PHKA1, PHKB, PIN1, PIN4, PITPNA, PLIN4, PLPBP, POSTN, PPA1, PPIA, PPID, PPP1CA, PPP1CB, PPP1R3A, PPP1R7, PPP3CA, PRDX1, PRDX3, PRDX4, PRDX6, PRELP, PRKAA2, PRKAR2A, PRKCQ, PRPS1L1, PRR33, PSMA1, PSMA2, PSMA3, PSMA6, PSMA7, PSMB1, PSMB2, PSMB5, PSMC1, PSMC2, PSMC5, PSMD1, PSMD11, PSMD13, PSMD6, PSME1, PSME4, PSPH, PTGES2, PTGES3, PTPDC1, RAB10, RAB1B, RAB2A, RAB5B, RAB7A, RAB8B, RALB, RAN, RASEF, RASSF1, RDH14, RDX, REEP5, RNF123, RNF213, RPL10, RPL10A, RPL12, RPL13, RPL14, RPL15, RPL18A, RPL19, RPL21, RPL22, RPL23, RPL23A, RPL24, RPL27, RPL27A, RPL30, RPL31, RPL32, RPL34, RPL35, RPL35A, RPL36, RPL38, RPL3L, RPL5, RPL6, RPL7, RPL7A, RPL8, RPL9, RPLP0, RPLP1, RPLP2, RPS10, RPS12, RPS13, RPS14, RPS15, RPS15A, RPS16, RPS17, RPS2, RPS20, RPS21, RPS23, RPS24, RPS27L, RPS28, RPS3A, RPS6, RPS7, RPS8, RPSA, RTCA, RTCB, RTN3, RWDD1, S100A1, S100A11, SAMM50, SBDS, SCRN3, SDHA, SDHB, SDHC, SEC22B, SEC61B, SERPINH1, SFPQ, SGCA, SGCD, SH3BGR, SH3BGRL3, SKP1, SLC25A12, SLC25A4, SLC37A4, SMC1B, SMTNL2, SMYD1, SNTA1, SNX3, SOD1, SOD2, SPEG, SPINK5, SPTAN1, SPTB, SRL, SRSF1, SRSF3, STBD1, STIP1, STRAP, SUCLA2, SUCLG1, SUOX, SYNM, SYNPO, SYNPO2, SYNPO2L, SYPL2, TAGLN, TAGLN2, TBCA, TCAP, TCP1, TF, TGM2, THOP1, THYN1, TIGAR, TIMM8A, TLN1, TLN2, TMEM109, TMEM38A, TNNC1, TNNC2, TNNI1, TNNI2, TNNT3, TOMM34, TOMM70, TPI1, TPM1, TPM3, TPP2, TPT1, TRDN, TRIM54, TST, TTN, TTR, TUBB2B, TUBB3, TUBB4B, TUFM, TWF2, TXLNB, TXN, TXNDC17, TXNL1, UBE2G1, UBE2M, UBE2V2, UNC45B, UQCR10, UQCRB, UQCRC1, UQCRC2, UQCRFS1, UQCRHL, UQCRQ, USP14, USP5, VCL, VDAC1, VDAC2, VDAC3, VIM, WDR1, XPNPEP1, YBX1, YBX3, YWHAB, YWHAE, YWHAG, YWHAZ

Column: 41538_2025_530_MOESM9_ESM.xlsx-SigDifferent_S757N-NEvsS757N-E-Gene_name
Genes (633): A4GALT, AAMDC, ABCF2, ACAT1, ACO2, ACP1, ACSL1, ACTA1, ACTG1, ACTN1, ACTN2, ACTR1A, ACTR2, ACY1, ACYP1, ACYP2, ADIPOQ, ADSL, ADSS1, AGL, AHCY, AHNAK2, AHSA1, AIMP1, AK1, AK2, AKR1A1, AKR1B1, AKR1E2, AKR7A2, ALDH1L2, ALDH2, ALDH4A1, ALDH6A1, ALDH7A1, ALDH9A1, ALDOA, ALPK3, AMPD1, ANK1, ANK3, ANXA1, ANXA2, ANXA4, ANXA5, ANXA6, APOA1, APOBEC2, APOH, ARIH1, ARL6IP5, ARL8B, ASPH, ATL2, ATP1A1, ATP1A2, ATP1B4, ATP2A1, ATP2A2, ATP5F1C, ATP5F1D, ATP5IF1, ATP5MF, ATP5MG, ATP5PB, ATP5PD, ATP5PF, ATP5PO, B2M, BAG3, BBS5, BCAP29, BCAT1, BHMT2, BKGD, BLMH, BTF3L4, BZW2, CA2, CACNA1S, CACNA2D1, CACNB1, CADPS, CALD1, CALR, CAMK2D, CAMK2G, CAND2, CAP2, CAPN1, CAPN3, CAPRIN1, CAPZA2, CAPZB, CARNS1, CASQ2, CAV1, CAV3, CAVIN1, CAVIN4, CBR3, CCDC47, CCT2, CCT3, CCT5, CCT7, CCT8, CDC42, CDH13, CFD, CFL2, CHCHD3, CHMP4B, CHST6, CISD1, CKB, CKM, CKMT2, CLIC5, CLTCL1, CMYA5, COL18A1, COL1A1, COL1A2, COL28A1, COL3A1, COL4A1, COL4A2, COL6A1, COL6A2, COL6A3, COMTD1, COPS3, COPS7A, COQ10A, COQ8A, COQ9, CORO6, COX5A, COX6C, COXFA4, CRAT, CRNN, CRYAB, CS, CSNK2A1, CSPP1, CTSD, CUL5, CYB5A, CYB5B, CYCS, DBT, DCN, DCPH1, DCTN2, DDB1, DDX1, DDX17, DDX39B, DECR1, DES, DHRS7B, DHRS7C, DLAT, DMD, DNAJA2, DNAJB4, DNAJC7, DSTN, DUSP3, DYNC1H1, DYNLL2, DYSF, ECHS1, ECI1, ECPAS, EDF1, EEF1A2, EEF1D, EEF2, EEF2K, EIF1, EIF2S1, EIF2S3, EIF3A, EIF3B, EIF3G, EIF3I, EIF3J, EIF4A2, EIF4E, EIF4G1, EIF5, EIF5A, EIF5A2, ELOB, ELOC, ENO1, ENO3, EPM2A, ERP29, ESD, ETF1, FABP5, FARSA, FARSB, FBN1, FBP2, FDPS, FGA, FGB, FH, FHL1, FSD2, FUNDC2, GAMT, GANC, GAPDH, GBE1, GDI1, GLO1, GLOD4, GLRX3, GLUD2, GOT1, GOT2, GPD1, GPD2, GPX3, GPX4, GRHPR, GSN, GSPT2, GSTM2, GYS2, H1-0, HACD1, HADH, HADHA, HADHB, HAGH, HBS1L, HDGF, HDHD2, HIBADH, HIBCH, HINT1, HMGB1, HNRNPA2B1, HNRNPA3, HNRNPAB, HNRNPR, HOMER3, HOOK3, HP1BP3, HSD17B10, HSDL2, HSP90AA1, HSP90B1, HSPA4, HSPA5, HSPA8, HSPA9, HSPB2, HSPB8, HSPD1, HSPE1, IAH1, IARS1, IDH1, IGFN1, IGLL1, IMMT, IPO5, ISOC1, JPH1, KGD4, KLHL31, KLHL40, KPNB1, KTN1, LAMA2, LAMA4, LAMB1, LAMC1, LDB3, LDHA, LDHB, LETM1, LMNA, LMNB2, LMOD3, LRPPRC, LRRC20, LUM, LYPLA1, LYPLA2, LZIC, MANF, MAP1LC3A, MAP2K6, MAP4, MAPK3, MAPRE1, MARCKS, MB, MCTS1, MCU, MDH1, MDH2, ME1, MEMO1, MIF, MIMS1, MOSPD1, MPI, MPST, MRI1, MSN, MTARC1, MYBPC1, MYBPC2, MYH11, MYH15, MYH9, MYL1, MYL3, MYL6, MYL9, MYLK2, MYOM1, MYOM2, MYOT, MYOZ1, MYOZ2, MYPN, NACA, NANS, NAPA, NAXE, NCLN, NDUFA12, NDUFA13, NDUFA2, NDUFA5, NDUFA6, NDUFA8, NDUFA9, NDUFB10, NDUFB11, NDUFB4, NDUFB6, NDUFB9, NDUFC2, NDUFS1, NDUFS2, NDUFS3, NDUFS5, NDUFS6, NDUFS7, NDUFS8, NDUFV1, NDUFV2, NEB, NEDD8, NEXN, NID1, NID2, NME2, NNT, NPEPL1, NPEPPS, NPLOC4, NPM1, NSFL1C, NT5C1A, NUCLEOLIN, NUDT16L1, OARD1, OBSCN, OGDH, OGN, OLA1, OXCT1, P4HB, PA2G4, PABPC4, PACSIN3, PBXIP1, PCBP2, PCMT1, PDCD5, PDCD6, PDCD6IP, PDHA2, PDHB, PDHX, PDIA3, PDIA6, PDLIM3, PEBP1, PFDN1, PFDN5, PFKFB1, PFN2, PGAM1, PGK2, PGM1, PGM2L1, PGP, PHB2, PHKA1, PHKB, PIN1, PIN4, PITPNA, PLPBP, POSTN, PPA1, PPIA, PPID, PPP1CA, PPP1CB, PPP1R3A, PPP1R7, PPP3CA, PRDX1, PRDX3, PRDX4, PRDX6, PRELP, PRKAA2, PRKAR2A, PRKCQ, PRPS1L1, PRR33, PSMA1, PSMA2, PSMA3, PSMA6, PSMA7, PSMB1, PSMB2, PSMB5, PSMC1, PSMC2, PSMC5, PSMD1, PSMD11, PSMD13, PSMD6, PSME1, PSME4, PSPH, PTGES2, PTGES3, PTPDC1, RAB10, RAB1B, RAB2A, RAB7A, RAB8B, RALB, RAN, RASEF, RASSF1, RDH14, RDX, REEP5, RNF123, RPL10, RPL10A, RPL12, RPL13, RPL14, RPL15, RPL18A, RPL19, RPL21, RPL22, RPL23, RPL23A, RPL24, RPL27, RPL27A, RPL31, RPL32, RPL34, RPL35, RPL35A, RPL36, RPL38, RPL3L, RPL5, RPL6, RPL7, RPL7A, RPL8, RPL9, RPLP0, RPLP1, RPLP2, RPS10, RPS12, RPS13, RPS14, RPS15, RPS15A, RPS16, RPS17, RPS2, RPS20, RPS21, RPS23, RPS24, RPS27L, RPS28, RPS3A, RPS6, RPS7, RPS8, RPSA, RTCA, RTCB, RTN3, S100A1, S100A11, SAMM50, SBDS, SCRN3, SDHA, SDHB, SDHC, SEC22B, SERPINH1, SGCA, SGCD, SH3BGR, SH3BGRL3, SKP1, SLC25A12, SLC25A4, SLC37A4, SMTNL2, SMYD1, SNTA1, SNX3, SOD1, SOD2, SPEG, SPINK5, SPTAN1, SPTB, SRL, SRSF1, SRSF3, STBD1, STIP1, STRAP, SUCLA2, SUCLG1, SUOX, SYNM, SYNPO, SYNPO2, SYNPO2L, SYPL2, TAGLN, TAGLN2, TBCA, TCAP, TCP1, TGM2, THOP1, THYN1, TIGAR, TLN1, TLN2, TMED10, TMEM109, TMEM38A, TNNC1, TNNC2, TNNI1, TNNI2, TNNT3, TOMM34, TOMM70, TPI1, TPM1, TPM3, TPP2, TPT1, TRDN, TRIM54, TST, TTN, TTR, TUBB2B, TUBB3, TUBB4B, TUFM, TWF2, TXLNB, TXN, TXNDC17, TXNL1, UBE2G1, UBE2M, UBE2V2, UNC45B, UQCR10, UQCRB, UQCRC1, UQCRC2, UQCRFS1, UQCRHL, UQCRQ, USP14, USP5, VCL, VDAC1, VDAC2, VDAC3, VIM, WDR1, XPNPEP1, YBX3, YWHAB, YWHAE, YWHAG, YWHAZ
